Paper: PMC11261054
Source: Rummagene, which extracts columns of genes from supplementary tables. Genes are given as human symbols even where the study used another organism, and not in the table's order.

Column: main.nxml-Table_1-Gene
Genes (7): BMAL1, CLOCK, EZH2, GAPDH, IMPDH2, SERPINE1, TYMS
